Paper: PMC2702409
Source: Rummagene, which extracts columns of genes from supplementary tables. Genes are given as human symbols even where the study used another organism, and not in the table's order.

Column: ehp-117-935.nxml--Gene
Caption: change with MAF > 1%, and known variants associated with asthma and related phenotypes. **Table 1**  Candidate genes included in our analysisITGB6ITGAVIL6DEFB1TLR4MBL2SFTPDGSTP1MMP1MMP12ITPR2VDRDCNPHF11SERPINA3SERPINA1IL4RCRHR1AZU1ELA2TGFB1IL11ADAM33MMP9SLPI
Genes (25): SFTPD, IL11, ITGAV, IL4R, MBL2, CRHR1, IL6, MMP12, SERPINA3, MMP1, DEFB1, TLR4, ITPR2, GSTP1, AZU1, SERPINA1, SLPI, ADAM33, ITGB6, TGFB1, ELANE, DCN, VDR, PHF11, MMP9
